Source: Rummagene, which extracts columns of genes from supplementary tables. Genes are given as human symbols even where the study used another organism, and not in the table's order.

Genes (14): PSMD1 RPS13 RPS15 RPS16 RPS17 RPS18 RPS19 RPS20 RPS21 RPS23 RPS24 RPS25 RPS26 RPS5
Column: 12904_2022_Article_945.nxml--Unnamed_0
Caption: Majority of the participants were female (84.62%), married (96.**1**)  Demographic characteristics of participants (N = 26)S1S2S3S4S5S6S7S8S9S10S11S12S13S14S15S16S17S18S19S20S21S22S23S24S25S26

Paper: PMC9052453
